Paper: PMC5413909
Source: Rummagene, which extracts columns of genes from supplementary tables. Genes are given as human symbols even where the study used another organism, and not in the table's order.

Column: rsob-7-170019.nxml--target_gene
Caption: to affect the levels of numerous proteins that have been associated with various disorders (**table 1**)  Reports of poly-miRTS associations with human disease. Bold indicates the studies fulfilled the criteria for assigning SNPs as poly-miRTSs involved in human diseases and included: (i) functional experimental validation of SNPs related to differential mRNA targeting; (ii) genetic testing of the association with the disease that takes into account the effects of population stratification; and (iii) mechanistic testing underlying the mechanism by which poly-miRTSs contribute to the disease [17]MDM4TP63HNF1BAPOC3APOA5PLIN4FXNSNCAPALLDEFNB2HIF1ADROSHAFGF20SLITRK1REEP1ESR1AGTR1DHFRHLA-GHTR1BCD86INSRHTR3E
Genes (23): AGTR1, APOA5, APOC3, CD86, DHFR, DROSHA, EFNB2, ESR1, FGF20, FXN, HIF1A, HLA-G, HNF1B, HTR1B, HTR3E, INSR, MDM4, PALLD, PLIN4, REEP1, SLITRK1, SNCA, TP63
